Gene lists read by software from the paper's tables and supplementary files (Rummagene). Names were converted to human gene symbols, whatever the organism studied; row order is not kept.

Genes (14): ATXN7 DPH3 ELP2 ELP4 ELP5 ELP6 ENG KAT2A KTI12 RO60 TAF9 TRIM21 VPS39 XPO1
Column: 12918_2017_442_MOESM2_ESM.xls-ELP_complex-Elp1_Elp3
Caption: that collects data from eight primary databases. We split the file (in our case: 559,**2**)  List of the proteins interacting with the subcomplexes of the studied complexes. The file includes three sheets, one for each complex: ELP, mediator head and bc1. (XLS 32 kb)

Genes (10): ELP1 ELP2 ELP3 ELP6 ENG KTI12 NAB2 TAF9 TRIM21 XPO1
Column: 12918_2017_442_MOESM2_ESM.xls-ELP_complex-Elp4_Elp5

Genes (7): ELP1 ELP2 ELP3 ENG TAF9 TRIM21 XPO1
Column: 12918_2017_442_MOESM2_ESM.xls-ELP_complex-Elp4_Elp5_Elp6

Genes (16): ADA2 MED1 MED10 MED14 MED17 MED18 MED20 MED21 MED22 MED29 MED4 MED6 MED7 NAB2 SEM1 YAP1
Column: 12918_2017_442_MOESM2_ESM.xls-Mediator_HEAD-Med8_Med11

Genes (49): ADA2 ATP1A3 CCL1 CLPB GTF2H1 GTF2H3 KAT2A LGALS4 MED1 MED10 MED11 MED14 MED18 MED20 MED21 MED29 MED4 MED6 MED7 MED8 MNAT1 MSC NAB2 ORC3 ORC6 PCF11 POLR2D POLR2E POLR2I POLR2J POLR2L POLR3K RO60 SEM1 SRF SUPT4H1 SUPT5H SUPT6H SWI5 TAF1 TAF10 TAF11 TAF12 TAF2 TAF3 TAF6 TAF7 TRIM21 YAP1
Column: 12918_2017_442_MOESM2_ESM.xls-Mediator_HEAD-Med17_Med22

Paper: PMC5504824
